Paper: PMC12487525
Source: Rummagene, which extracts columns of genes from supplementary tables. Genes are given as human symbols even where the study used another organism, and not in the table's order.

Column: 12964_2025_2409_MOESM1_ESM.pdf-0-Gene
Genes (8): CD36 GAPDH NANOG PLA2G2D PLA2G5 PLA2G6 PLA2G7 SOX2
